Paper: PMC10979608 (part 2 of 3)
Gene lists read by software from the paper's tables and supplementary files (Rummagene). Names were converted to human gene symbols, whatever the organism studied; row order is not kept.

Column: 13059_2024_3219_MOESM3_ESM.xlsx-Non-classical_Monocytes_UP-gene
Genes (34): PRP4K, MT-ND4L, PKN2, LUC7L3, MT-ND5, HBB, NEDD8, HBA1, BID, TMEM160, CREBZF, MT-ND2, CYBA, MT-ATP8, MT-CO3, SH3BGRL3, CARD16, DDX24, ZFYVE16, MT-ND3, ARGLU1, MT-ND6, MS4A7, MT-CYB, MT-ND1, MT-ATP6, H3-3A, TMBIM4, CDK11A, HMGB1, HBA2, MT-CO2, MT-ND4, CHCHD2

Column: 13059_2024_3219_MOESM3_ESM.xlsx-Non-classical_Monocytes_DOWN-gene
Genes (130): RPL21, RPL8, EIF1, RPL27, RPL12, RPL41, RPL7, COX7A2L, UBA52, ATP5F1E, RPL26, ARLN, RPS17, CCNI, NONO, SEC11A, HSPA8, RPS23, UBQLN2, NDUFA1, RPL4, FAU, RPL17, RPS29, RPS7, PLAC8, KIAA0930, RPS9, ARPC2, PGD, GABARAP, KCTD12, FTL, SSR1, ATP5MC2, RPL35A, UBB, RPL22, SLC25A5, LYPLA1, EEF1G, HLA-B, RPL34, ARHGEF40, RPS19, COX4I1, RPL13A, RPL37A, RPL30, GNG5, ATP5MG, UQCRB, BRI3, TPM3, FOS, BRI3BP, VIM, EIF3F, SF1, RPL10A, YWHAZ, COX8A, SNX10, UQCR11, RPS18, RPS5, PCBP1, PGLS, RPS21, RPS13, AP2S1, IQGAP1, RPL36A, COX7A2, RPS27, EIF3K, RPS24, NOP10, RPL19, RPS6, RPS16, RPL7A, RPL3, CLIC1, OAZ1, NPM1, SUMO2, RPL23A, RPS2, RPS12, CHMP1B, RPL9, RPL38, RPS27A, DUSP1, CERK, AIF1, RPLP1, RPS28, EEF1A1, RPL35, RPL10, CD48, TOMM7, PRKAR1A, RPS25, RPL27A, NME2, RPL28, RPL39, RPL11, RPL18, RPS11, RPS3, RPS15A, COX7C, PFDN5, RPSA, COX6C, HLA-C, ACTR2, RPL36, EIF4A1, RPL15, ZFP36, NDUFA13, RPL18A, CALHM6, RPS10, RPS14

Column: 13059_2024_3219_MOESM3_ESM.xlsx-Transitional_Memory_CD4_T_cell-gene
Genes (20): RPS10, MT-ND4L, PLCG2, MT-ND1, MT-ND2, MT-ND4, MT-ND6, MT-CO3, TPT1, MT-ND3, ZRANB2, CYBA, HBA2, MT-ATP6, HBB, HBA1, LIME1, MT-ATP8, MT-ND5, KLF2

Column: 13059_2024_3219_MOESM3_ESM.xlsx-Transitional_Memory_CD4_T_cell_-1-gene
Genes (19): DUSP1, RPL3, RPL21, FOS, RPL23A, RPL26, EEF1A1, RPS28, RPS29, RPS21, CXCR4, RPL37A, RPL41, RPL15, RPS27, RPS18, MT-CO1, RPL13A, EEF1G

Column: 13059_2024_3219_MOESM3_ESM.xlsx-Tregs_UP-gene
Genes (10): MT-ND3, MT-ATP8, MT-ND4L, HBA2, MT-ATP6, MT-ND1, HBB, HBA1, MT-ND6, MT-ND5

Column: 13059_2024_3219_MOESM3_ESM.xlsx-Tregs_DOWN-gene
Genes (7): MT-CO1, CCNI, RPS29, RPL21, RPL15, HLA-C, RPS27

Column: 13059_2024_3219_MOESM11_ESM.xlsx-Fixed_vs_Fresh_UP-Differentially_expressed_DE_genes_for_human_colon_biopsies_comparisons_considering_all_cell_populations
Genes (866): SWAP70, RPS26, RPL36A, CLIC1, HMCES, FUBP1, RILPL2, BTF3, OFD1, EPC2, PAFAH1B1, CDC42SE2, CIRBP, GADD45A, DESI2, ARFGEF1, KLHL6, INPP5D, TNFAIP8, EIF4H, SLAIN2, ATP5MC3, DBF4, TLK1, DNAJC7, TPM3, RPS25, SAP18, RSBN1, ACTB, RPS21, GPS2, GRB2, USP16, COA1, BACH1, KLHL24, STMN1, STAG1, DNAJC9, PDE4B, RSL24D1, BCL2A1, NT5C, H4C3, USP15, METTL9, DOCK8, EIF3F, NCOA3, IWS1, PAK2, LCK, HDAC1, SHPRH, PGLS, COXFA4, STK17A, LSM8, RPL14, STK38, SNX29, RPL36AL, RBM8A, HMGN2, SRP72, LY9, RPL5, ANP32B, CCT3, NUP98, USP9Y, HSPA4, ELF1, UBE2I, SINHCAF, CD24, AKIRIN2, FCRL5, ACTR3, ARID5B, CD83, GLA, CCDC93, ATP5F1D, RCSD1, H1-2, TIAL1, HNRNPR, IL16, HNRNPD, HMGB2, CD47, EEF1B2, CCNL2, REX1BD, RPL39, BOD1L1, GPCPD1, UBXN1, GTF2B, DNAJA2, CST3, BLOC1S2, TGFB1, HLA-DRB1, PHF20, NSA2, PIK3R1, PTMA, PRKCB, ERP29, CCDC32, PHLDA2, SEC14L1, AFTPH, RNASET2, PFN1, B4GALT1, SP140, PPP1CC, CD48, MEF2C, NFKBID, RANBP1, CHRAC1, TBC1D22A, HP1BP3, NSD3, RPL27A, C1orf35, CD79A, EEIG1, GNG7, MAML2, RASSF1, CAST, APPL1, ASH1L, PPHLN1, CNTRL, MARCHF7, BASP1, RPL34, CLEC2D, TMEM14B, SRSF5, FYTTD1, SORL1, SMIM14, CYRIB, LTB, IFNAR2, EIF3E, DNTTIP2, ATP5F1E, NOL7, TRABD, PPP4R2, LPIN1, RPL24, PPP1R2, MIA3, RAB8B, MZT2B, FAM133B, EIF4G3, COMMD6, H1-4, MBP, RPL37A, ISCA1, MIDEAS, CORO1A, MORC3, KRT10, SYS1, PPIA, POU2AF1, HLA-DQB1, SLC38A2, HMGA1, DDX21, NAP1L1, ZFAND6, CHD2, CDC42SE1, CWF19L2, LDHB, TAF7, SELENOH, SNRPB, MIER1, RPS14, TTC14, RABEP2, HLA-DRB5, TIFA, OXSR1, CDC73, SYF2, EPC1, TGOLN2, NSMCE4A, UBE3A, CCNI, ATF6B, SPTAN1, FUS, CAPZA1, EML4, PRR14L, SH3BGRL, ANKRD36, HNRNPA3, YY1, PLCG2, MTF2, ELP2, RPS15, USP36, CDHR5, CBX3, RPL22L1, NECAP1, ATG12, RPS29, SMCHD1, CTSH, ATAD2B, ARL6IP4, UBE2D2, STK17B, SPOCK2, RPL38, EMC6, NR4A2, CNN2, TRAPPC5, RPA2, RNF10, ERICH1, RPL18, BORCS5, RPL36, HMGN1, CYTH1, COX7C, NDUFV2, PHF1, EIF1AY, ZBTB1, RPL12, TGIF1, TCF4, NUCLEOLIN, CNPY3, ETS1, TTC3, RPL3, NGLY1, STK4, VPS51, ROCK1, RPL6, RPL23A, SRRM2, CCNT1, ZNF331, PHF14, ZFC3H1, EPM2AIP1, TRA2A, NR3C1, CEMIP2, ZNF506, NRBF2, AFF4, ARHGEF1, RPL9, SP100, ZMYM2, RPSA, SNRPD1, HNRNPH1, NASP, TOMM7, CFL1, RPS19, CCNL1, MOB1A, ATP1A1, CDC37, ACIN1, EVI2B, PARP1, SELENOT, CEP57, SFPQ, CCDC85B, TCEA1, UBA52, RPS12, NUFIP2, RALGAPA1, PRRC2C, SEPTIN6, ZCCHC7, H2AZ2, CD37, RPS4Y1, DNAJB2, FAM3C, LDLRAD4, RPL23, CD69, MZT2A, AKAP17A, DDX17, SIRT7, CCDC59, EVL, PNPLA2, PNN, SRPRA, ATP5MG, RNMT, CHD1, MORF4L1, RPLP2, PNISR, CCDC91, TOX4, LIMD2, SNU13, EXOC1, CLK1, RPS2, SLC38A1, RPS16, SS18L2, ZNF644, CDKN1B, UVRAG, IL4R, RNASEK, RSRP1, RBM3, NPIPB5, LBR, IKZF1, H1-3, BTAF1, NOP53, HNRNPA1, CD52, DDX42, SC5D, RPS4X, ORMDL1, IFT57, TLN1, LAPTM5, ATG3, LSM14A, MDM4, BTG1, HLA-E, DDX27, RBM33, ATXN7L3B, UCP2, DDX6, RPS7, TNFRSF13B, HNRNPU, PRRC2B, CDC40, ARL5A, EIF2S3, FOXP1, HNRNPA0, RPL35A, EIF4A3, ALG13, NCF1, MRPL51, RPL28, STX12, USP48, TXNL4A, SUPT16H, ZBTB10, TRAF5, GMFG, UBAC2, WAPL, PAIP2, MGAT4B, RPS24, RBM6, TXNIP, ZFP91, DGKA, HNRNPK, CYTIP, DAPP1, SERP1, REV1, RPS23, MSI2, HNRNPDL, YTHDC1, PJA2, N4BP2L2, SPAG9, ATM, VEZT, ATP5MC2, PABPN1, RHOH, RBM39, RPS20, LSM7, POLR2J3, NFKBIA, GON4L, RPL8, MZT1, CLK4, ING3, WDR74, FXYD5, HECTD1, NUCB2, YWHAZ, PKM, FCHSD2, SLC2A3, DDX5, SMARCC1, ICAM3, SMG1, RSL1D1, KAT6B, LRRFIP2, HLA-DRA, THUMPD1, SKAP2, RPL27, DDX18, KTN1, BDP1, HLA-DPA1, SMDT1, SRSF11, DRAM2, EHMT1, H2AZ1, NKTR, RPL37, CEP350, HLA-C, RPS8, HLA-DPB1, ILF3, NACA, EAF2, GNB5, RASGEF1B, GYPC, HIF1A, ZNF721, PPM1G, EZR, ADK, KMT2E, PDIA3, DCP2, SECISBP2, DBNL, EPB41, MT-ND4L, CAPRIN1, RPL21, RPS3A, ARPC3, LNPEP, EEF2, TBCC, AKAP13, VPS13D, ARHGAP30, CXCR4, SUDS3, CDK12, MACF1, ITPR1, RBM17, RAB11FIP1, ABLIM1, OSBPL8, ID1, JAK1, AKAP8L, TET2, PPIL4, SYPL1, CHD7, KDM4B, BANK1, RPL7A, YWHAB, MT-ATP8, CD55, TUT4, ACAP1, CREBRF, SMC5, ANAPC16, UBA2, COBLL1, LRPAP1, RPL10A, HCLS1, VAMP2, UPF2, ANKRD12, PKN2, RHOA, GPSM3, TMSB4X, C9orf78, SAFB2, PHF3, FAM76B, EIF3H, RPS27A, HBP1, CALM1, LRRFIP1, SUGP2, TRIM38, MAP3K1, EIF2AK1, PFDN5, SRSF7, ARGLU1, DDX39A, FDFT1, RAB5IF, HNRNPA2B1, TPR, ITM2B, RFC1, TRMT10C, NDFIP1, MPHOSPH10, CCDC6, SKIL, RPL22, TAF1D, FNBP4, RNF19A, PHF20L1, RAC2, ZRANB2, USP14, WTAP, SERF2, ARHGDIB, IRF8, FCMR, NCOR1, HLA-DMA, TMA7, SNRPG, PIK3IP1, U2AF2, ARPC4, CHD4, EIF3L, HLA-F, MCTP2, RPS27, ANKRD44, VPS37B, SERBP1, SMARCB1, WASF2, FKBP5, MARCKSL1, ZNF430, OGA, SNRPN, SNX3, SRRM1, UBE2S, SF3B1, IP6K1, RPL31, GOLGB1, ARPC1B, CCND3, RAB4A, CYC1, P2RY10, RPL19, VPS13C, RIPOR2, U2SURP, RAN, UXT, PRKD3, DEK, AKAP9, CSNK1A1, PRPF8, SNX9, VPS4B, KLF2, EIF1B, MIS18BP1, ZNF394, RPS15A, PITHD1, DDX24, FAU, PPIG, CREBZF, MTPN, HLA-DQA1, MAP1LC3B, ATOSA, APP, PCM1, UQCRFS1, PRELID1, CENPC, LSM4, TMF1, SARAF, RPS13, MSRB2, CYP51A1, RPS11, APBB1IP, ST6GAL1, PBXIP1, VPREB3, P4HB, ACTR2, RNPS1, ATRX, NUMA1, RNF216, CD74, SCAF11, LUC7L2, POU2F2, WSB1, ILF2, WASHC1, JMJD1C, H3-3A, SNAP23, LCP1, TOMM20, ZNF292, PTPRC, SP140L, YPEL3, PSIP1, NCBP2AS2, STUB1, RPL32, ST13, TMPO, TRIP12, ATP2B1, RPS28, MRPS34, CKS2, PALM2AKAP2, CCDC12, FBXL15, GPBP1, REL, RPS6, STX7, CD79B, NPM1, SRP9, ERO1B, CSNK1D, MTMR6, CCT4, ERVK3-1, TRMT112, NONO, DHX36, RASA2, ACAA1, YTHDC2, RPA3, MCL1, RPL41, IRAG2, LBH, DNAJC10, USP34, RPL11, SHOC2, DDX46, GOT1, IER2, SRSF1, TMSB10, SRSF2, JUND, RPL30, CCR7, ARPC2, SF1, SETD2, ORAI2, SLC25A3, SMARCA5, LUC7L, SNX2, EIF4G2, EEF1A1, TMEM123, MBNL1, PRP4K, WDR43, RASGRP3, RABEP1, TRIM44, SDE2, SSB, RBM27, CKS1B, GCC2, SMAP2, TNRC6B, SP110, SEL1L3, TOMM6, HNRNPH3, GGA2, MPHOSPH8, RPS3, TERF2IP, CAND1, SAFB, TFAM, RPS17, ZC3H15, TRA2B, LAMTOR5, MTDH, GTF3A, DYNC2I1, ATF7IP, HINT1, SRSF6, SP3, YPEL5, RPL4, CSK, RPL15, ITSN2, CD38, XRCC5, UTRN, RESF1, MS4A1, SUZ12, HNRNPM, NIPBL, PNPLA8, PET100, MED30, RPL26, CTDSPL2, KANSL1, MYCBP2, SNRNP70, SENP6, PRDM2, GRIPAP1, BUD31, ITGAE, MT-ND3, HMGB1, UBE2B, H3-3B, TUBA4A, JUNB, SRSF10, IKZF3, BIRC2, JUN, GPR183, BBX, DNAJC8, C11orf58, HSPA9, NR3C2, FNBP1, CUX1, RBM25, ADAM28, EIF4B, RAB4B, TCERG1, EIF1, MGAT5, DNMT1, MTERF4, CD53, ABHD17A, SPEN, RPL18A, SEPTIN7, RPS18, IDI1, SETX, SSH2, RPS9, GADD45GIP1, SNRPD2, HMG20B, DUT, RPL7L1, NPAT, ATP5ME, KAT6A, RBM38, CHMP1B, RICTOR, CHMP4B, PNRC2, MBD4, OSER1, MCRIP2, RALGPS2, GPATCH8, ACAP2, CREM, RACK1, CLINT1, SESN3, ARID4B, TSPYL2, LUC7L3, TAGAP, KPNA2, CDK11A, NSD1, TMEM243, SON, RSRC2, LSM12, THRAP3

Column: 13059_2024_3219_MOESM11_ESM.xlsx-Fixed_vs_Fresh_DOWN-gene
Genes (92): FNDC3A, LGALS1, UBE2J1, MT-ND4, MT-CYB, ANXA1, MT-CO3, MUC13, MT-ND1, FNDC3B, S100A4, ADA2, ALG5, VKORC1, DERL3, IL32, SEC11C, COTL1, SSR3, MT-CO1, SSR4, SPAG4, ID2, MANF, TXNDC15, DUSP1, S100A6, ANKRD28, TNFAIP3, ANXA2, DUSP5, EGR1, S100A11, SPCS2, SELENOM, PLAC8, RRBP1, HSPA1A, EMP3, ATF3, LGALS3, TNFRSF17, MT-ATP6, PABPC4, EMP1, PPDPF, HSP90AA1, MT-ND6, MZB1, MT-ND2, SPCS1, S100A10, PDIA4, TIMP1, FKBP11, ATRAID, KRTCAP2, TXNDC5, RPN1, TMEM59, VIM, HSPH1, PRDM1, MANEA, SDF2L1, HDLBP, ITM2C, HSPA1B, DNAJB1, SRPRB, LMNA, PRDX4, MYADM, MT-CO2, GPR15, COXFA4L3, JCHAIN, MEI1, CD63, ERP44, SELENOS, RPN2, SLC44A1, TMEM147, MT-ND5, SLAMF7, CREB3L2, CLPTM1L, FTL, ICAM2, TIMP2, CALU

Column: 13059_2024_3219_MOESM11_ESM.xlsx-Fixed_vs_Cryo_UP-gene
Genes (1124): SLC75A1, ARPC3, EPCAM, MYL12A, NCF1, TOP1, ITM2C, RABAC1, ADAM28, CYTIP, UFL1, COBLL1, GABARAP, NR3C1, ABCE1, PSMB3, CYBA, PSMB6, UBE2B, MPHOSPH10, BABAM1, ARID5A, PARP1, CHMP5, NAP1L1, EIF3M, EIF3K, INPP5D, UVRAG, YY1, CNIH4, BTG1, MRPL47, VAMP5, LTAP1, BAK1, HPGD, PPIB, PSMD13, FXYD5, PEBP1, NOP53, IFNGR1, DAPP1, ARCN1, GTF3C6, CLK4, ZPR1, DYNLL1, FABP1, RAB2A, EID1, MZT1, CDKN1B, VIM, CD99, LRP10, NFE2L2, CDC40, SDF2, GUCA2A, ARHGDIB, CYTH1, MYDGF, PEX16, PSMA2, NSFL1C, ETF1, POMP, FCGBP, CD55, FBXO32, KIF2A, REEP5, PDIA3, CCT7, RPL19, PSMB9, CD52, EGLN2, GNAI2, DBI, RNASET2, RNASEK, SUMO1, STK4, DAD1, NDUFB8, KRT20, OST4, USE1, UXT, TUBA4A, DDOST, CCL15, MTPN, BANK1, RASGEF1B, SYTL3, STK17A, UFC1, BFAR, DCTN6, BASP1, DPP7, DERL1, TUT4, RBX1, TBC1D15, RAD21, DUSP4, SMARCA5, MYL12B, HLA-B, CYP51A1, ARLN, ACTG1, SCPEP1, CEMIP2, RPL24, DRAP1, TUFM, MZT2A, ATP2B1, BCAP31, CDC42, XRN2, ORAI2, TBCC, CHMP2A, JTB, TWF1, SMDT1, IFI27, BORCS7, TMEM35B, PJA2, SNX29, EZR, TRIM22, RFK, AKAP13, SYNE1, EIF5A, DCTN3, CD37, TOMM20, HSP90AB1, EIF5, MT-ATP8, C19orf53, ATG101, SRPRA, PTPRC, SLC51B, TXNL4A, ERVK3-1, CENPC, CMTM6, COPE, VASP, TRMT10C, OFD1, HMGN1, ISG20, EIF4G2, SECISBP2, ITGB1BP1, LITAF, LIMD2, DNAJB2, RAB8B, SMC5, TMSB4X, RHEB, SRRT, CCDC91, SDCBP, GABARAPL2, PSMD8, ARPC2, GABARAPL1, TNFAIP8, SSH2, CYB561D2, RPL17, COXFA4, HNRNPF, PHGR1, HLA-DRB1, JPT1, MUC2, PGLS, MRFAP1, RAB9A, ACAA2, YWHAZ, SERP1, LUC7L2, RAB5IF, PLAC8, TRAPPC5, SPOP, DHRS9, MS4A12, SH3BGRL, DEK, VAPA, AIP, PRRC2C, HIF1A, MORC3, COMMD4, NDUFA12, CHD1, CD79A, ALG13, TMEM208, C1D, MRPL20, ATP6V0E1, YWHAQ, SKIL, TMEM14C, CAPZB, TSSC4, FBXL15, ZG16, B4GALT1, CST7, GSTO1, TINF2, NXT1, SDE2, AMD1, NTMT1, SAP18, TXN2, SNRPB, LSM12, ABRACL, ATP1B3, TMEM37, NEDD8, TIMM17B, S100A6, SP140, RAB7A, CLIC1, HNRNPA0, RPS13, IAH1, MYCBP2, NCF4, PRDX1, NDUFS7, GOSR1, PSMC5, TOMM6, GPSM3, PWP1, SF3B1, ENO1, NDUFB11, SLC25A3, TRAPPC4, GTF2B, GCC2, CSNK1A1, IRF7, SMC3, SPCS2, RNH1, CHURC1, RLF, SEPTIN6, TMBIM6, HCLS1, SRPK2, ARHGAP30, OCIAD2, MRPS18C, EIF3H, ORMDL1, TBCA, MAP3K8, RPLP1, RPL21, PSME2, TMIGD1, SUPT4H1, FAM177A1, TMEM219, HINT1, CEP57, PPIA, TAP1, SP140L, CLDN7, BBX, EIF4A3, YTHDF2, SEPTIN7, RPS5, EEF2, EHD4, TMEM50A, TERF2IP, DNAJC7, LPIN2, CD53, FTH1, GTF3A, SIGIRR, ABCG2, ACTR2, DSC2, PTMA, GET3, HLA-F, PRAP1, RPSA, SELENOH, PPP1R2, OSER1, RALGPS2, BACH1, CD38, COX6A1, DYNLRB1, BRK1, SLC25A5, TCF4, RPL30, STRAP, ARF1, DPY30, PSENEN, RAB30, MDK, RPS9, PGK1, TMEM134, OAZ1, DDIT4, HLA-E, TMEM59, PTGES3, SPAG7, EIF2AK1, PSMB8, TUBB2A, ENTPD8, GUK1, BTF3, TALDO1, SQSTM1, PPIG, MISP, RHOA, ARHGDIA, RPS26, TSPAN1, MEAF6, ACADM, SPPL2A, ALOX5AP, CYFIP2, SRI, RNF19A, CLDN23, RPL14, PRDX6, LRRFIP1, HLA-C, TXNL1, H3-3A, HDAC1, HLA-A, ITGAE, RTRAF, GNB5, MORF4L1, FCGRT, USP14, PFKFB3, BAX, FKBP8, TUBB4B, RALA, RPL18, RPL28, RPA3, SURF1, PMF1, TM2D3, RPL3, RBM23, SRGN, P2RY10, AOC1, EIF3G, TSPAN8, TBC1D10C, PAFAH1B1, TANK, TRIM31, VDAC1, PPP1R14D, CD7, SYS1, ITM2A, CAP1, WIPF1, MAGED2, SKP1, SLC2A3, SLC26A3, RPS15, BIRC3, HNRNPA1, HSPA5, SNX3, NGRN, DNAJB12, FKBP1A, FAM76B, KRT18, LIMS1, HMGN2, ICAM3, TRIR, SF3B6, LMAN2, HERPUD1, RACK1, NDUFA6, CCNH, GYPC, ANP32E, TACC1, MGAT5, PAK2, CCR7, PRSS3, POLR1F, VAMP8, SRA1, AP2S1, GBP2, SMAP2, LSM14A, G3BP1, TMEM243, NCKAP1L, LAMTOR1, AGPAT2, RAB5C, RPS2, CARHSP1, CST3, ISCU, RPL35A, COQ10B, C11orf58, ROCK1, C9orf78, DCXR, EVL, RPL6, SMCHD1, EDF1, RPS27A, H2AZ1, ILF2, PSMD2, IMP3, COPS5, SFT2D1, NPAT, EEF1D, SPOCK2, COX5B, MOB2, RPL32, C14orf119, MRPS7, SSNA1, HLA-DRB5, HLA-DRA, RAP1A, RAN, ATP6V0B, PARK7, CD177, PAIP2, POU2F2, SNW1, SPCS1, PEPD, SRP14, UBE2N, GINM1, ORMDL2, RPL12, RHOG, COMMD6, LSP1, RAC2, ITM2B, RPL8, ELF1, RIOK3, MAGOH, RPL7A, PRNP, SMIM14, NOL7, PSMD11, HMGB1, COPB1, APPL2, TNFRSF1B, ZC3H15, SERTAD1, IL16, SSR2, SP110, DNMT1, CCDC186, PCMT1, FERMT3, TRMT112, MIA3, RPS23, DNAJB6, MTDH, MAPK1IP1L, CNPY3, SS18L2, DRAM2, MOB1A, KRAS, GPR183, MYH9, YWHAB, RRAS, DDT, OCEL1, TLN1, VDAC2, RANBP1, CFL1, RPS19, DGCR6L, LAMA3, MDH2, LAMTOR4, AASDHPPT, COX4I1, UBA2, TCEA1, CA4, CD59, OPTN, TAX1BP1, FRG1, AP2M1, SNX2, UTP23, ITGA4, IFI16, EIF1, MSN, MIEN1, CALR, CNBP, EIF4A1, BIRC2, FAM32A, LY9, SNRK, ATP6V1F, FYTTD1, SF3A1, ACTR3, MRPL14, PPP4C, CORO1A, ACAP1, SELENOP, PHF20, STK17B, DERL2, RPS16, ANP32B, JMJD1C, MOB4, HTATIP2, CYRIB, NDUFV2, AQP8, GAPDH, ATP6V0C, NR4A2, FAM3D, NMT1, SERF2, CRBN, ANAPC16, IRF8, MUC12, IFT57, CTSD, PHF5A, TPR, GUCA2B, GPCPD1, CYBC1, PSMA5, MRPL32, ZNF331, PPM1G, YPEL5, MAP1LC3B, LYPD8, CCT3, PDCD6, TPM3, MRPL50, DYNLT1, GMFG, PRKCB, DCAF8, GLIPR1, PPP1CB, RPS19BP1, GPR65, SLC40A1, EMC7, SUMO3, MRPS10, PGAM1, PDHB, ERP29, CCND3, SNU13, OSTC, CD3D, PPP1R7, PBDC1, ZBTB1, UCP2, LSM4, PHF1, BCAS2, TOMM22, ATP6V1G1, PSMB2, RPS10, CD63, RPS15A, TWF2, SBDS, HLA-DMA, TMEM123, CSNK2B, EIF3E, ZFAND6, ABCB1, OSTF1, PHAX, SEPTIN9, PSMD7, CSTB, MEP1A, ARL14, RPS18, LRPAP1, RNF7, MYL6, ZNF394, ETS1, AK1, LMO7, VPREB3, ISG15, H3-3B, BLOC1S2, VPS28, UBE2D2, ZDHHC12, HAT1, KDM6B, NDUFAB1, ALDH2, TGFB1, SYPL1, TYMP, PLAUR, APLP2, PITHD1, APBB1IP, EIF3F, COMMD5, TPT1, NCOR2, GGA2, SARAF, TADA3, HLA-DQA1, DDAH2, EIF4H, PSMB1, RHOC, AURKAIP1, MRPL51, NSD3, ARPC1B, PSMD9, RER1, EEF1B2, CLEC2D, CCDC85B, FCHSD2, ABT1, EMB, GSN, SLC3A2, RPL10A, GHITM, ARL6IP5, CREM, VAMP2, RAB8A, TMBIM4, NASP, RNASEH2C, PPDPF, TRAM1, SRP72, ACTB, AKIRIN2, CTSS, TAX1BP3, TNFSF10, POLR2J, PSMA3, UBE2L3, PNPLA8, EIF3I, DNAJC9, RHOF, NRBF2, CHMP2B, CEACAM5, MED30, HLA-DQB1, SEC61B, BUD31, IL32, SEPHS2, TRAF3IP3, FUNDC2, SNX17, COX8A, RPL23A, UBC, ACP1, STX12, LCK, CHID1, SINHCAF, RILPL2, CERS2, PFDN5, FAU, RBM3, PLIN3, KRT19, LARP7, RPS3, STUB1, CNOT6L, DOCK8, GPAA1, LAMB3, WDR83OS, HNRNPDL, ARL6IP4, RNF216, SF1, ECH1, ZNF430, CCNDBP1, CIAO2B, LDHA, TAGAP, EVI2B, ARPC4, JAGN1, ERH, MED4, SNRPD3, STAU1, PRELID1, TFF3, EVI2A, GSTP1, LEPROTL1, ZNHIT3, SRRM1, HSD17B2, ISCA1, UBE2A, TRAPPC2B, RPA2, RPS6, PLAAT4, CCNI, RPS14, TMEM179B, XRCC5, PIK3R1, SPAG9, MFAP1, POLE4, RALY, PIK3IP1, RPS3A, UBA52, DNAJC8, CLDN3, PSMB5, RPL11, B2M, NDUFA13, EIF1AY, ARID5B, BST2, NUDT16L1, TMEM176B, SERBP1, IK, RGS10, THRAP3, RPL13, BCL2L11, STMN1, NPM1, CCT6A, MIS18BP1, TMEM70, PABPC1, SDCBP2, CD47, CCT2, TAF7, SFXN1, ELOC, MS4A1, SERPINB1, PDLIM2, RIPOR2, SDHB, RPL22L1, NACA, SPTAN1, CTSH, HNRNPK, KRT8, RPS4Y1, NUB1, NUCLEOLIN, FIS1, BAZ1A, CTSA, TAPBP, PSMA7, GADD45GIP1, CMC2, TRIM38, ZNF267, NR1H2, PDE4B, CD83, DDX6, UPP1, B3GAT3, TAGLN2, CIRSR, PMEPA1, SMARCB1, SELENOK, CD79B, SOD1, PPP1CA, PSMB10, HIGD2A, SYF2, HAX1, EIF3D, MPC2, LDHB, NSL1, NPC2, PBXIP1, FCMR, DDX18, USP1, MPG, LAMTOR5, PSMG2, IFI30, NAA20, TGS1, FXYD3, HNRNPR, NCBP2AS2, FOSL2, NDFIP1, HBP1, RPL26, FNBP4, MTERF4, HBS1L, RPL4, RPL9, TXNDC12, ATP6AP2, DNAJA2, GTF2A2, PTTG1IP, WASHC4, SP100, ARPC5, LEO1, UFD1, BLOC1S1, UBXN1, CALM1, WDR33, BCL2A1, RPS7, CLTA, HLA-DPB1, SRP9, CHD2, HLA-DPA1, ITSN2, RCSD1, SAMSN1, SAMD9, UBE2I, BBLN, RPL29, NCOR1, CPNE1, TOMM7, UBB, ANXA5, SNRPN, RPL18A, POLR2C, CSDE1, BZW1, TPM4, FIBP, USP16, RBM38, EIF4E2, RB1CC1, RAD23A, CCT5, PDCD4, SMIM12, MRPS6, TOX4, SUB1, PKIB, TSPO, NDUFC2, MESD, UBE3A, SPINT2, RPS25, MAX, TMX1, RPS4X, CD74, SAR1A, NDUFAF3, RSL1D1, SUMO2, SELENOT, ZNF706, CCT8, BNIP3L, HSPA4, SLC25A6, RNF5, TMED9, RPS12, RPL15, RPL27, PFN1, AREG, OCIAD1, ZNF428, GPBP1, C1orf52, PTPN7, CEACAM6, LTB, SDHD, MZT2B, WASF2, SF3B2, EMP1, FNBP1, LGMN, SLU7, MRPL43, LCP1, SC5D, CYLD, FTL, ENSA, POLD4, LBH, EEF1A1, ATP5PO, AKNA, RAP1B, G3BP2, GADD45A, LSM10, CXCR4, CLNS1A, SCAND1, IL10RB, MED10, SIVA1, DNTTIP2, PIN1, JAK1, NDUFB5, CD48, SERINC2, RBM8A, ATM, H2AZ2, COPZ1, EIF4B, LAPTM5, CIB1, IL10RA, TGOLN2, PSMA6, RHOH, EMC6, CHMP1B, GPX4, ATP5MC2, CLCA4, CLDN4, REL, AP1S1, EIF1B, PRSS23, IGBP1, NFKB2, DGUOK, TMEM9B, CEACAM7, ANXA11, SEC11C, LAPTM4A, ARID4B, RPS6KB2, MRPL54, FUBP1, RAB18, THUMPD1, NDUFB10, SESN3, RPL5, OSBPL8, EEF1G, CCDC59, CD3G, RTF2, PUF60, KDM5A, UQCRFS1, PPIL4, SUN2, MLF2, TBC1D22A, RPL10, CUTA, GNG5, CALM3, MAPRE1, KDELR1, CDC73, OLA1, RAB14, TMEM14B, GRB2, TSTD1, TMF1, PDCL3, PDIA6, SWAP70, IDI1, SH3BGRL3, CHCHD2, RPL36AL, ALKBH7, TMEM54, CDC123, SSB, ANKRD12

Column: 13059_2024_3219_MOESM11_ESM.xlsx-Fixed_vs_Cryo_DOWN-gene
Genes (255): SLC38A2, LRATD1, PNP, ATP5F1E, CDK5RAP3, SLC1A5, HNRNPAB, IER5, TRIM73, HMGCS2, PRAC1, DNAJB1, ARHGAP21, MYO7B, AKAP1, SSR4, RPL34, PKP2, DMXL2, CD24, SLAMF7, ABR, ATP5MJ, MT-ND6, MED29, MT-CYB, RGS1, PPP1R10, RPL38, RPL37A, EIF4G3, PCLO, FAM162A, MUC4, MRPL36, MRPL27, MIF, LLGL2, RPS28, CCDC14, CD44, AFF1, ATF3, H1-0, RPL41, IQGAP1, MT-CO2, PIGR, XBP1, STARD10, NUPR1, HEXIM1, SLC35A3, PLK3, TNFRSF17, RPLP2, NDUFB1, ID1, ATP5MK, MANEA, H4C16, CARMIL1, UQCRC2, HADH, KLF5, FRYL, TNFAIP3, PTK6, MTUS1, NET1, ASXL1, SUCLG2, ING1, ENTPD5, ATP5IF1, H1-4, PAWR, ZBTB38, POLR2A, PATJ, CTNND1, VPS13D, ATP5ME, PLK2, EHF, ATP2C2, H4C5, INSR, HSPH1, TMEM107, CHCHD10, SOX4, FOSB, HSPE1, ID2, ATP5F1C, SLC35F5, RPL39, ENGASE, RPS17, HERC2, RPL36A, MGST1, RPL7, DGLUCY, GPX2, BLTP1, ATP5F1D, CNOT1, HSPB1, PRKAG2, CA1, RGCC, ATP8B1, SUCLG1, MT-ND1, H2AC20, ZFP36, SDC1, JCHAIN, PCSK5, CD69, FNDC3B, MLEC, MRPL12, CITED2, MT-ND4, PRDX5, RPL23, RPL37, NXPE4, MAML2, RPS27, HSP90AA1, RPL13A, ZFP36L2, NXPE1, RNPC3, MT-CO1, SATB2, ZKSCAN1, H4C3, HSPA1B, CFTR, TXNDC5, CRIP1, COXFA4L3, TMEM258, TRA2B, RPS21, VEGFA, PDK1, UGT2B17, DIAPH2, DNAJA1, VDR, JUN, MT1G, CC2D1A, NBEAL1, AFF4, TXN, LGALS4, EGR1, NFIA, SRRM2, TCEA3, ANKRD11, ROMO1, SULT1B1, TLE4, ABCC3, DGAT1, AFDN, DUSP1, RALGAPA1, H2AC6, MT2A, RPS20, MT1E, CDH17, JUND, SLC26A2, SPG7, ANK3, COX7B, NAPEPLD, VMP1, NDRG2, TMSB10, PPP1R15B, NMRK1, FAM120A, HES1, ELF3, HNRNPU, PLCG2, TMA7, MT-CO3, FOS, ZNF91, SELENBP1, MT1X, HSPA2, RHOB, PPP1R15A, YME1L1, MT-ND4L, TP53I3, SNRNP70, FMN1, IER2, UQCRQ, PCK1, BUD23, LARP4B, RPL31, BTG2, FAT1, MT-ND5, IDS, RPL36, RPS11, MT-ND2, H2AX, FAR1, AVL9, HSPD1, PLCE1, C6orf120, ACSS2, ERN2, AMN, SOX9, GAB1, SHROOM3, GBA2, ZRANB2, CTBP2, ABL1, MT-ND3, ATP5F1B, KLF4, NDUFA3, RPL35, PTAR1, RPS29, RPL27A, NDUFV1, CDHR1, HSPA8, NRARP, MT-ATP6, CCDC12, HSPA1A

Column: 13059_2024_3219_MOESM11_ESM.xlsx-Fixed_Cryo_vs_Cryo_UP-gene
Genes (844): ACTG1, CBX3, CYP51A1, RPS14, EIF3M, CD83, GNAI3, MAGOH, ARIH1, HLA-F, FMNL1, SLC25A6, COX7A2L, ATP6V1F, TBC1D10C, RHOG, SLC25A3, CYFIP2, COX4I1, BCL2, HLA-B, PSMB8, DYNLL1, ARHGDIB, CENPC, CALR, ZNF148, TPM3, DDX5, RPS5, GPR18, HNRNPR, TUBA1B, MACF1, RAC2, NASP, HNRNPC, RPS9, LDLRAD4, SP100, H2AZ2, LGALS3, ANKRD12, APBB1IP, NACA, CBX5, CHD4, PPHLN1, DIAPH1, HMGB2, SAMD9, RAB11FIP1, BORCS7, CLN5, ELF1, PREX1, CCNT1, TRIR, ZNHIT3, BDP1, SNRPE, ZNF165, CREM, RPL24, STK4, EMC6, ARHGAP30, PIM1, WNK1, ARHGAP45, AKAP13, MYL12A, IRF1, SET, CYTIP, HMGN2, CD3E, ISG20, ATP6V0E1, APOBEC3C, PCM1, FTH1, DNAJB9, ARPC5, GNB5, PSMA7, MS4A1, SARAF, EEF1G, RBM39, MRPL20, PLEKHA2, TSPYL1, CIB1, CYTH1, RBMX, FYTTD1, TAGLN2, IL7R, TRIM38, NUP58, G3BP1, FYN, SSBP1, LRRFIP1, TMBIM6, GPX4, CDC42EP3, CCDC186, NFKBIB, RACK1, TUBB2A, USP14, SNX3, FUS, GAPDH, NABP1, BLOC1S6, SAP18, PLAAT3, CCDC107, RPS3, ACTB, RPL8, PFKFB3, SF3A1, EIF3H, STAT3, AKNA, RHOH, RPS16, TMEM243, IL2RG, PPP1R15B, NAP1L1, NFKB2, SRSF5, RBM12, HNRNPA1, PSMD8, TBC1D15, RAB30, DAPP1, LSM14A, FAM53C, P2RY10, SATB1, HLA-DPA1, BTF3, UBA2, AKIRIN1, DDX3X, JADE1, SWAP70, CMC2, HSPA9, TENT5C, ZNF430, HAT1, GOLGB1, RPL5, HIPK1, C9orf78, WBP11, EIF3A, BRK1, KLHL24, GABARAP, SMDT1, ACP1, CYRIB, FXYD5, GTF2A2, MAP3K2, ZNF292, CALM2, HINT1, TLN1, BCL2A1, ALG13, CDKN1B, SMAP2, ZFAND6, HLA-DPB1, RAPGEF1, RILPL2, B2M, RPS13, CCDC88C, DNAJA1, SEPTIN7, LTB, RPL29, SS18L2, AMD1, STAG2, SP140L, ACAP1, LIMS1, G3BP2, SEPTIN6, LCK, BUD31, ABRACL, CNBP, B4GALT1, PTPRC, RPL7A, CCDC69, ICAM3, CLEC2D, TOB2, PNISR, CCNDBP1, HLA-DRB5, RPL15, MYADM, ADGRE5, UBXN1, SDE2, PPP1CC, RBM38, GNG2, TSC22D3, DUSP2, EMC7, ATM, RAPGEF6, TMBIM4, NCOR2, GLIPR1, PRDX1, EIF1AX, PAIP2, ATP2B1, RUNX3, TMEM50A, ATXN1, PRKD3, EEF1A1, PMAIP1, ORAI2, CIRBP, RPS7, CD55, CD47, SNRPD3, RBM25, PARP1, TRA2A, SINHCAF, USP1, DNAJC9, JMY, SNX29, ZFP36L1, SLC25A4, YWHAZ, JMJD1C, LDHB, PSMC5, RAB8B, SEL1L3, PHF5A, SSR2, HLA-DRA, JPT1, KDM4B, PMEPA1, BACH1, HSPA5, BLOC1S2, KMT2A, ALOX5AP, PCNX4, PPP1R2, TUBB4B, BTG2, RPS4Y1, ARL6IP5, POLR2K, RBM3, APRT, RPL14, NFKBIZ, WIPF1, ARPC2, GPSM3, POU2AF1, TMEM9B, CORO1A, BIRC3, C11orf58, OAZ1, BRAF, ZRANB1, TIPARP, PSENEN, VPS37B, CAMLG, SUCO, EEF1D, CNTRL, ISCA1, ANKRD28, RPL11, PTPN7, COTL1, DYNLT1, HLA-DRB1, PNRC2, RSL1D1, SNRPB, AREG, ZNF24, C16orf54, CCR7, ARPC5L, FYB1, TAGAP, ANKRD44, PLAAT4, SERBP1, BZW1, SMC3, DRAP1, SPOCK2, PHF6, MOB1A, PARP14, ARL4C, RYBP, DCP1A, CXCR4, H3-3B, ROCK1, MKNK2, NR3C1, IRS2, CNOT6L, CREBRF, POLD4, PABPC1, SUPT4H1, UBE2D3, HERPUD1, TPR, RPL23A, RPL6, UBE2N, CHD1, PSMA6, ARPC3, CD37, RPL17, TCF7, IFT57, HCLS1, RPLP0, IDI1, EEF2, CHCHD2, HNRNPA0, NIN, RB1CC1, JAK1, SERINC1, TAF7, UBALD2, KDM6B, CCNL1, SYPL1, EIF1B, FUBP1, PSME2, ZC3H12A, SCAF11, MBD4, CD96, SUMO2, HLA-A, CD3G, DDB1, DNTTIP2, RBM8A, HLA-E, DENND4A, RIPOR2, ZBTB1, FNBP1, ATF7IP, PSMB2, LSP1, PGK1, SARNP, ZNF644, RNF19A, LY9, SKP1, PRDM1, SP140, WIPF2, NGRN, LPIN1, NUCKS1, PPP2R5C, DNAJC7, MED4, GPBP1, ATP6V1G1, UBE2B, RPL18, THRAP3, TOMM22, OSER1, DHX36, MIS18BP1, PSMC1, H2AZ1, NAMPT, RGS1, EIF4A1, CD52, ATRX, HOPX, ISG20L2, NCKAP1L, VPREB3, CD48, ITSN2, SOD1, NFKBID, RPS4X, SAMSN1, PRDM2, UBC, ARID5B, RPSA, EZR, STK17B, RBM4, HNRNPK, SNRPB2, OCIAD2, UBE2L3, RHOQ, CHMP1B, MORF4L1, HNRNPA1L3, COPE, RAP1A, IGBP1, BCL11A, RHOF, DYNLRB1, NR1D2, OSBPL8, KPNB1, CSDE1, IFI30, FGFR1OP2, TPM4, REL, PPIG, SIVA1, FAM107B, LAPTM5, IL27RA, PPIL4, WTAP, YWHAB, STAU1, TLE3, SELENOK, TUBA4A, LEPROTL1, PPM1K, TRAF3IP3, LGALS4, RCSD1, HLA-DQB1, SDCBP, GPR183, CD53, SPTY2D1, TBC1D22A, ITM2A, GLRX3, LIMD2, MOB4, TNFRSF1B, SH3BGRL3, HIGD2A, TBCC, LNPEP, ELF3, TNFAIP8, ATP1B3, LITAF, KMT2E, ZNF331, PRMT2, SRSF7, PER1, CASP8, SERTAD1, CCT2, TCEA1, DOCK10, CD74, DOCK2, RGS10, MBNL1, PTPN1, MAP3K1, JTB, EVL, ATG12, PSMB3, PABPC4, PIM3, CKS2, INO80D, APOBEC3G, EEF1B2, SLC25A5, TANK, TMF1, BCAS2, MYCBP2, SF3B2, CST7, CMTM6, ACTR3, WASF2, RPS27A, NDUFV2, LBH, SEPTIN9, ARL4A, RPL18A, DDX3Y, GNA13, HELB, BBX, RASGEF1B, CLEC2B, KLF6, SPIB, RPS3A, ARID4B, SMARCA5, EVI2A, RTRAF, ATG101, SIRT2, ITPR1, PHF20, UBE2Z, CHD2, OFD1, RAN, BANK1, POU2F2, ETF1, POLR1F, KPNA4, USP36, SVIP, ZBTB10, MPC2, ETS1, SNX2, USP16, HNRNPM, SUMO1, TPT1, CDC42SE2, HIF1A, ERH, TRAPPC1, NR1H2, EIF2S3, SP110, PSMA2, RAP1B, RPL9, CCDC59, ANP32E, SF1, EIF5A, SELENOT, FCHSD2, CD7, MSN, LSM10, PDCD4, AK6, IKZF3, RPS6, EIF3E, DDX6, HLA-DMA, SEC14L1, PNPLA8, PHF1, FBXO33, ENSA, PIP4K2A, MYL12B, GLS, WASHC4, STRAP, CDC42, UFC1, RPS19BP1, TGIF2, ZNF267, CD79A, NUCLEOLIN, FRG1, SRP14, COXFA4L3, STMN1, DCTN3, NFKB1, CSRNP1, SFPQ, NR4A2, GYPC, SAT1, PALM2AKAP2, FTL, HNRNPF, ST6GAL1, TNFAIP3, TYMP, HNRNPH1, SLC2A3, KRR1, LCP1, SEMA4D, SKIL, FOXP1, GABARAPL2, PPP1CB, PMF1, VAMP2, THUMPD1, POMP, MRFAP1, PRRC2C, SYTL3, NPM1, EIF4E2, PARK7, LDHA, PDE4B, UBE2I, MAP4K4, EIF3D, DNAJA2, SELENOH, ACTR2, RBBP4, XRCC5, SC5D, ZNF394, RPL13, ATP5MC2, RPL10A, ILF2, NR4A3, BUB3, COMMD8, SBDS, KDM2A, YPEL5, MAPRE2, RPL10, MTPN, RPL3, TMSB4X, UCP2, PDE4D, GGA2, CBLB, ANAPC16, CD3D, EIF1AY, RAD21, BCLAF1, UBE2D2, PTMA, RPL4, PPIA, PSMB1, UBE2A, DDIT4, UBXN4, PPP1R15A, RALGPS2, CD69, RPL7, NCOA3, PSMB6, MAP3K8, INPP5D, MALT1, TOPORS, CYLD, ITGA4, EIF4B, NEDD8, PTGES3, TAX1BP1, TACC1, SERPINB9, TMEM123, BTG1, HLA-DQA1, CALM1, HNRNPL, CNN2, DUSP4, GCC2, PIK3IP1, SF3B1, TUT4, RPS10, CCND3, SF3B6, EIF1, NRBF2, TOMM20, EID1, PIK3R1, TTC3, PAPOLA, BAZ1A, PEBP1, GTF2B, KLHL6, SYS1, RNF7, ISG15, CLIC1, MRPL51, ABCF1, ARF1, PRPF38B, CELF2, ATP6V0B, CCT8, SAR1A, DNAJC8, GMFG, SRGN, CIAO2B, MTMR6, FCMR, IDS, RORA, TASOR2, RESF1, MPG, RSRC2, EVI2B, RHOA, FNIP1, PNRC1, ARPC1B, EPC1, ORMDL1, ATP6V0C, BAX, CHURC1, MED21, MED30, ARHGAP9, SMCHD1, EMB, RPL12, CFL1, NXT1, PDE7A, EIF5, DOCK8, POLR2J, CCNI, NFE2L2, PFN1, EIF3F, PRKCB, RPS2, TMX4, PRKAR1A, ELL2, EIF3K, MARF1, RBM23, MT-ATP6, IKZF1, TNRC6B, ATP6AP2, SRSF3, GPR65, ZBTB11, ZMAT2, ANP32B, WAC, ISCU, RLF, SRRM1, BCAP31, HMGB1, CCT6A, SH3BGRL, HBP1, CCDC91, SLC38A1, RAD23A, TMEM219, MRPS6, PGAM1, WDR82, HSP90AB1, H3-3A, MAPRE1, FAM133B, CD79B, LMNA, RPL19, PPIB, ZC3H15, EDEM1, DUSP10, ARPC4, TMEM14B, ERP29, PSMB9, FKBP1A, MRPL50, ZC3HAV1

Column: 13059_2024_3219_MOESM11_ESM.xlsx-Fixed_Cryo_vs_Cryo_DOWN-gene
Genes (284): MT-ND5, COX7A2, PERP, SMIM22, LSR, RPS29, SLIRP, NDUFA3, SDC4, COX7B, NDUFC1, CLDN4, DYNC1I2, EPAS1, UQCC2, AMN, SLC26A2, ELOB, TMEM176A, CDC42BPA, IER2, FRYL, MTMR11, MAML2, TCIRG1, CDH17, DIAPH2, ID1, SOX4, MT-ND6, RPL35, XBP1, RRBP1, SEM1, RPL22, NT5C, CYC1, NET1, PSAP, MIF, PRAC1, TXNIP, HNF4A, HLA-C, VEGFA, IFI27L2, CLDN3, SSR4, H1-10, HSBP1L1, ATP5MK, POLR2L, RPS28, DPM3, DST, ATP5PF, MT-ND4L, TMPRSS4, TCF7L2, PLS1, ITM2B, CTSD, MT-CO1, GOLIM4, PHGR1, ACADVL, ZFAND2A, WDR45B, HSPA1B, SATB2, ANO9, MT2A, ATF3, SERF2, RBIS, C1orf122, MZT2B, EIF3L, ACAA1, CAPN2, SHROOM3, PCK1, UQCRQ, HSPA1A, ABCA5, ASXL1, DMXL2, SELENOP, NDUFS5, CDKN2B, SNRPF, IP6K1, SLC44A1, HIP1R, ASCC2, H2BC9, HES1, TMT1A, TDP2, ATP2C2, JUN, RPS15, COX17, NDUFB1, CHCHD10, NDRG1, HSD11B2, PET100, ID2, CDHR5, LIPH, NAAA, NR3C2, MICALL2, ABCC3, UGP2, GSN, MUC4, PIN4, AFF4, P4HB, NDUFB4, TMA7, STAP2, ECI1, MGAT4B, NDUFA1, RPL34, MT-ND3, STARD10, REX1BD, RPL35A, LGALS1, UQCR10, BICDL2, RNPC3, VIL1, MGLL, SELENOS, KRT10, ECHDC2, RPL36, ACSS2, SERP1, H4C3, RPL36A, RPL39, H4C5, NOP53, MPST, SNRNP70, NDUFS6, ATP5MJ, LGALS2, UQCR11, TLE1, MT1E, MRPL33, RPL38, KRT18, EPCAM, NDUFV3, CA1, MMP24OS, CTNND1, SMIM26, GAB1, CCDC85B, RPS15A, SEMA3B, ARF5, AFF1, SEC61G, S100A6, THBS1, ATP8B1, COX6B1, PRELID1, MT1G, PHLDA2, RPL31, TMSB10, HSPB1, HSPE1, LRP1, COX6C, TRAPPC5, RPS26, TRIM73, MYO7B, CST3, COX7C, RPLP2, PDIA4, TMEM256, HMGCS2, POLR2I, HSP90AA1, MRPL52, FLNB, SELENBP1, CREB3L2, NDUFV1, FABP1, NUPR1, NDUFA13, JCHAIN, C19orf33, CFTR, ATP5ME, TIMP1, RPS21, MRPS34, EPS8, TPM1, UQCRB, EGR1, MED29, RPS25, PADI2, NDUFB2, TXN, PNPLA2, DEDD2, RPL37, ROMO1, LTBP4, GADD45GIP1, TSLIG1, SEMA6A, DGAT1, DNAJB1, SPATS2L, PCSK5, GPA33, MT1X, RPL37A, ATP5IF1, CKB, PLCG2, HYOU1, CLDN7, NAPEPLD, UBL5, PIGR, MYO15B, ATOX1, MAOA, TRPM4, OST4, ZRANB2, HERC2, CA2, TCEA3, LLGL2, TMEM258, H2AC20, SREK1IP1, ATP5F1D, COPS9, MRPL41, MTLN, CRYBG3, PPARG, SLC26A3, RPL41, CEACAM5, VPS36, NAA38, ADIRF, NDUFB7, RASSF7, H2AC6, NDUFB3, KRT8, TLE4, RND3, HEPH, RPS27, S100A13, ATP5MF, SMPDL3A, ATP5F1E, ACTN4
